Source: Rummagene, which extracts columns of genes from supplementary tables. Genes are given as human symbols even where the study used another organism, and not in the table's order.

Genes (71): NDRG1 SH2D4A HK2 SLC7A1 CIC FHIP2A NRDC C22orf23 SLC7A5 P2RY14 PVR TBCEL NR3C1 CCND1 WARS1 ADCY9 AK5 ENO2 MAP2K3 DOHH AFG1L GFPT1 DNAJC2 GDF15 QSOX1 CLDN11 BSG FAT1 RALGPS2 GPC1 COLGALT2 HBA1 ALDOC LYAR TUBA4A COLEC12 P4HA2 HGF SLC2A1 RASA1 EZR PPFIBP2 TNFAIP8 PRODH2 LYN CDIP1 SDC4 GNAI3 MAP2K1 TTC9C LDHAL6A P4HA1 PHETA1 GALM IGFBP3 PARVB MYH13 NUDT10 TXNRD1 ARMC9 MASP1 CSNK1E FOXF1 PPP6R3 ADSS1 YARS1 MTMR2 SLC3A2 PDCL3 NANP TGFB2
Column: 3871496.f2.txt--gene_name
Caption: Table 2: details of all differentially downregulated proteins  Click here for additional data file

Genes (22): COX5A NDUFA6 NDUFAB1 NDUFA5 ATP5ME COXFA4 COX6C NDUFA10 COX7C ATP5F1C MT-CO2 COX6A1 ATP5MF COX7A2 NDUFS3 COX4I1 COX5B NDUFA7 NDUFA9 ATP5PD NDUFB1 NDUFB10
Column: BMRI2020-3871496.nxml--Gene_name
Caption: protein-protein interaction networks, and 22 proteins had an interaction score of more than ten (**Table 3**)  The proteins with interaction degrees greater than ten in the PPI networkCOX5AATP5PDNDUFA6COX5BNDUFAB1NDUFB10NDUFA4NDUFA5ATP5F1CNDUFS3COX6CATP5MEATP5MFNDUFA7NDUFA9COX7CNDUFA10COX7A2COX4I1NDUFB1MT-CO2COX6A1

Genes (138): H2AC20 COX7A1 RGS3 ENTPD5 WARS2 MPV17 ALDH6A1 GLUD1 P4HA1 NDUFB10 EXOSC10 PRODH2 PHKA1 NDUFA5 NDUFAB1 NDUFA7 PML ACSS3 LYN NDUFAF7 SLC7A5 P2RY14 COX6A1 RHOT2 HADHA IGFBP3 LUM H3-3A EZR HADHB OGDH ENO2 TCOF1 GALM HNMT GPC1 NDUFS3 COA3 NR3C1 ATP5PD GNG2 NDUFA10 GLUL FKBP5 NDUFB1 SUOX ATP5F1C HMGCL COX7C MRPL33 MCEE LMNB2 MT-CO2 TUBA4A PDHA1 DCN GDF15 AK2 LDHAL6A GNAI3 GGCX DLST PVR ALDOC TXNRD1 COX6C ADSS1 CCND1 ACADSB TGFB2 ACSM6 ENTPD1 PLAT HIBADH COX5B CLDN11 MAOA BAD COA7 ZFP36L2 AK5 ABCB7 MTMR2 MYH13 GSTK1 GFPT1 SLC2A1 ATP5ME COX7A2 MAP2K3 SDC4 ALDH9A1 MASP1 COX5A P4HA2 NANP HK2 HBA1 NMNAT1 COXFA4 NDUFA9 AK3 TP53I3 HGF COA4 NNT FBN1 MMUT BCL6 RASA1 COX4I1 COLEC12 MGST1 TPTEP2-CSNK1E YARS1 ADCY9 MCL1 CRAT CIC WARS1 ATP5MF DHX36 TXNRD2 SAMHD1 GPX7 CPOX OXCT1 NDUFA6 SLC3A2 CTSK MAP2K1 SUCLG2 PARVB NNMT AAAS ITGA10 COLGALT2 SLC7A1
Column: 3871496.f3.txt--Name
Caption: Table 3: all the mapped signaling pathways of the differentially expressed proteins  Click here for additional data file

Genes (152): SUOX WARS2 MPC1 C6orf47 AK2 RMC1 PLGRKT PML ATRX SLC9D1 SUCLG2 GGCX HIBADH KCTD12 MMUT BCL6 NDUFA6 GNG2 SH3PXD2B DHX36 OGDH GLUL ALDH9A1 TLCD3A TXNRD2 FLRT2 COX7A1 ATP5MF ZCCHC24 TCEAL3 NIPSNAP2 COX5B ATP5F1C SRPX WDR12 COXFA4 ATP5ME CPM PLAT KIAA1217 MTRR LMNB2 ACSS3 CHCHD3 MCL1 HIP1R COA4 OXR1 NNT COA7 COX7C COX6A1 CTSK ABCB7 NDUFB10 ENTPD5 TCOF1 NDUFA7 FBN1 HMGCL ACSM6 BAD RAB27A HIGD1A TMEM35A SLC25A3 OXCT1 NDUFB1 RCN1 CCDC86 NDUFA5 FUNDC2 NDUFA10 PHLDB1 CRAT ATP5IF1 PDHA1 IFT81 HNMT COX4I1 REXO4 ITGA10 TP53I3 MRPL53 MECP2 FKBP5 CHL1 PLSCR4 GPX7 FMNL3 CPOX NDUFS3 RHOT2 PHKA1 MCEE STXBP5 TMT1A THUMPD1 AK3 COA3 CAPG VWA5A AAAS NDUFA9 MTRES1 ACADSB DCN ATP5PD COX6C NDUFAF7 ZBED4 MAOA ZFP36L2 MT-CO2 ASPN CRYBG1 DLST COX7A2 NMNAT1 SAMHD1 HADHB MMAA HADHA TSC22D4 ENTPD1 RGS3 RBM15B MPV17 H2AC20 PHLDB3 EXOSC10 MRPL33 NUDT15 NNMT SDE2 DECR1 ALDH6A1 H3-3A MGST1 ACAD9 NDUFAB1 LOC102724023 TBC1D20 GLUD1 PHB2 GSTK1 PLEC LUM MRPL39 NSA2 APOL2 COX5A
Column: 3871496.f1.txt--gene_name
Caption: Table 1: details of all differentially upregulated proteins  Click here for additional data file

Paper: PMC7789479
